Paper: PMC13798813
Source: Rummagene, which extracts columns of genes from supplementary tables. Genes are given as human symbols even where the study used another organism, and not in the table's order.

Column: 13062_2026_958_MOESM2_ESM.pdf-1-Gene
Genes (16): FKBP11, LIME1, ATF5, CLN6, RNF7, UBB, CCR10, FAHD2A, CHAC1, ITGA6, U2AF1, TMBIM6, AUP1, ARHGAP24, PYCR1, CKAP4

Column: 13062_2026_958_MOESM2_ESM.pdf-1-Gene_1
Genes (15): ALG5, CRELD2, IDUA, FAM174A, CLIP4, PLA2G12A, KRTCAP2, TMEM59, KLF6, GOLGA3, MIXL1, CLINT1, B4GALT2, COL6A3, ABCC4

Column: 13062_2026_958_MOESM2_ESM.pdf-1-Gene_2
Genes (16): HM13, CANX, CLIC4, CALM1, RASGRP3, POLD4, ATP6V0C, PIM1, KGD4, HERPUD1, TOR3A, TM9SF1, GIGYF2, KLF13, TNFRSF18, SEC61A1

Column: 13062_2026_958_MOESM2_ESM.pdf-1-Gene_3
Genes (16): FCRL5, SEC13, GABARAP, DNAJC1, B4GALT7, SRM, IFNAR2, BAK1, ITFG1, PRCC, RABAC1, FKBP2, TPST2, SEC62, MRPL52, JSRP1
